Gene lists read by software from the paper's tables and supplementary files (Rummagene). Names were converted to human gene symbols, whatever the organism studied; row order is not kept.

Genes (8): CASP3 CCND1 DHX9 HSP90AA1 HSP90B1 MAPK1 PIK3CA TPR
Column: 13059_2024_3383_MOESM2_ESM.docx-2-Table_S3_The_quantitative_real-time_PCR_primer_sequences_5_-3

Paper: PMC11476802
